Paper: PMC6720938
Source: Rummagene, which extracts columns of genes from supplementary tables. Genes are given as human symbols even where the study used another organism, and not in the table's order.

Column: molecules-24-02959.nxml--Gene_Name
Caption: interacted with 49 targets with higher dock scores than the cut-off value of −8. **Table 2**  Docking results of targets of licoriceMIFMAOBARESR2AKR1B1AZIN1ACHEESR1HSD17B1AKR1E2RDH8ADORA2AALDH1L1ALDH1A3CYP1A2AKR1B15AKR1A1CYP1A1HSD11B1ALOX5ALOX12BALOX15ADORA1ALOX15BCDK1CDK6CYP19A1PTPN11MAOAHSD11B2DYRK1ACCNB3CDK3NOS2NOX4HSD11B1LADORA3NOS3NOS1CDK2BCHECBR3HSD17B2ABCG2ALDH1A1ABCB4XDHTYRABCB1
Genes (49): ABCB1, ABCB4, ABCG2, ACHE, ADORA1, ADORA2A, ADORA3, AKR1A1, AKR1B1, AKR1B15, AKR1E2, ALDH1A1, ALDH1A3, ALDH1L1, ALOX12B, ALOX15, ALOX15B, ALOX5, AR, AZIN1, BCHE, CBR3, CCNB3, CDK1, CDK2, CDK3, CDK6, CYP19A1, CYP1A1, CYP1A2, DYRK1A, ESR1, ESR2, HSD11B1, HSD11B1L, HSD11B2, HSD17B1, HSD17B2, MAOA, MAOB, MIF, NOS1, NOS2, NOS3, NOX4, PTPN11, RDH8, TYR, XDH
